Source: Rummagene, which extracts columns of genes from supplementary tables. Genes are given as human symbols even where the study used another organism, and not in the table's order.

Genes (185): ABCF1, ACTB, AHCY, AKR1C2, ALB, ALOX12, AOX1, APOBEC3G, APOE, ATOX1, B2M, BAD, BAG2, BANF1, BAX, BCL2, BHMT, BNIP3, BTRC, CASP3, CASP8, CAT, CBS, CBX5, CCL2, CCL3, CCL4, CCL5, CCL8, CCNT1, CCR2, CCR3, CCR4, CCR5, CCS, CD209, CD247, CD4, CD44, CD69, CD74, CDK7, CDK9, CDKN1A, CDO1, CEBPB, COPS6, CR2, CSAD, CTH, CX3CL1, CXCL12, CXCL8, CXCR4, CYBB, CYGB, DHCR24, DUOX1, DUOX2, DUSP1, ELANE, EP300, EPHX2, EPX, ETHE1, FCAR, FHL2, FOS, FOXM1, FTH1, GADD45A, GCLC, GCLM, GGT1, GLA, GNMT, GOT1, GOT2, GPX1, GPX2, GPX3, GPX4, GPX5, GSR, GSS, GSTP1, GSTZ1, GUSB, HMOX1, HPRT1, HSP90AA1, HSP90AB1, HSPA1A, HTATSF1, IFNA1, IFNB1, IFNG, IL10, IL12B, IL16, IL1B, IL2, IRF1, IRF2, KLRD1, KRT1, LDHA, LHPP, LPO, LTBR, MAP3K5, MAT1A, MAT2A, MB, MBL2, MPO, MPST, MPV17, MSRA, MT3, MTR, NCF1, NCF2, NCOA7, NFATC1, NFKBIA, NOS2, NOX4, NOX5, NQO1, NUDT1, PDLIM1, POLR1B, PPIA, PRDX1, PRDX2, PRDX3, PRDX4, PRDX5, PRDX6, PRNP, PTGR1, PTGS1, PTGS2, PTK2B, RBL2, RNF7, RPLP0, SELENOP, SELENOS, SELL, SERPINA1, SERPINC1, SFTPD, SIRT2, SLC7A11, SLPI, SMARCB1, SOD1, SOD2, SOD3, SPINK1, SQOR, SQSTM1, SRXN1, STAT1, STAT3, SUOX, TGFB1, TNF, TNFRSF1B, TNFSF10, TPO, TRAPPC6A, TRIM5, TST, TTN, TXN, TXNRD1, TXNRD2, UCP2, VPS4A, XCL1, XPO1, YY1
Column: elife-68487-fig2-data3.xlsx-Sheet1-Figure_2-source_data_3_This_file_contains_raw_values_associated_with_the_NanoString_analysis_of_host_genes_affected_upon_depletion_of_CTH_in_U1; elife-68487-supp1.xlsx-Supplementary_File_1b-Unnamed_1
Caption: This file contains raw values associated with the NanoString analysis of host genes affected upon depletion of CTH in U1

Paper: PMC8660018
